Paper: PMC9839780
Gene lists read by software from the paper's tables and supplementary files (Rummagene). Names were converted to human gene symbols, whatever the organism studied; row order is not kept.

Column: 41467_2022_35757_MOESM6_ESM.xlsx-Goodier_2013-Unnamed_3
Genes (131): CAT CCNT1 CCT2 CCT4 CCT6B CCT8 CDC5L CMSS1 COPRS DARS1 DDX17 DDX21 DDX23 DDX39A DDX5 DHX9 DKC1 EIF4B ELAVL1 FAM120A FBL H1-10 H1-2 H1-4 H1-5 HEXIM1 HNRNPA1 HNRNPA2B1 HNRNPAB HNRNPC HNRNPH3 HNRNPK HNRNPL HNRNPR HNRNPU IGF2BP1 IGF2BP2 ILF2 ILF3 IVNS1ABP KPNA2 KRI1 LARP1 LUC7L3 MATR3 MEPCE MOV10 MRPL39 MRPL44 NAT10 NOP56 NPM1 NUCLEOLIN NUSAP1 PABPC1 PABPC4 PCBP2 PDIA3 PPAN PPM1B PRPF19 PRPF31 PRPF4 PRR14L PTBP1 PURA RALY RBMX RIOK1 RNMT RO60 RPL10 RPL11 RPL12 RPL13 RPL17 RPL18 RPL19 RPL23A RPL26 RPL3 RPL31 RPL6 RPL7 RPL7A RPL8 RPLP2 RPS11 RPS13 RPS14 RPS15A RPS16 RPS17 RPS18 RPS19 RPS2 RPS20 RPS25 RPS3 RPS4X RPS5 RPS6 RPS8 RPS9 RSL1D1 SART1 SERBP1 SF3B1 SF3B3 SNRNP70 SNRPD3 SNX8 SPIN1 SRP14 SRSF1 SRSF10 SRSF6 SSB STAU1 STAU2 STK38 SYNCRIP TAB1 TOP1 TRA2A TRA2B TSLIG3A U2SURP XRCC5 YBX1 YBX3

Column: 41467_2022_35757_MOESM6_ESM.xlsx-Taylor_2013-Unnamed_1
Genes (10): ERAL1 H2BC17 LARP7 MEPCE MOV10 PABPC1 PABPC4 UPF1 YARS2 ZCCHC3

Column: 41467_2022_35757_MOESM6_ESM.xlsx-Moldovan_2015-Unnamed_1
Genes (33): ANP32A ATXN2 CDK9 DDX21 DHX15 DHX9 F2RL3 FAM120A FUBP3 H1-3 IGF2BP2 IGF2BP3 ILF3 KHSRP KIF5B LARP1 LARP4B MATR3 MOV10 MPO NCBP1 NCBP2 NUCLEOLIN PURA RO60 SLX9 SRRM2 SRSF1 SRSF7 SYNCRIP UPF1 USP10 ZC3HAV1

Column: 41467_2022_35757_MOESM3_ESM.xlsx-Supplementary_Data_1-Unnamed_0
Caption: To identify cellular proteins that differentially interact with the WT ORF**1**  Supplementary Data 1 - 4
Genes (98): ADAR ADARB1 ALYREF ANXA2 APOBEC3B APOBEC3C ARHGEF2 BANF1 C1QBP CCDC86 CCNT1 CCNT2 CDK13 CHD3 CHD6 CPSF4 DDB1 DDX1 DDX17 DDX21 DDX3X DDX60 DHX15 DHX36 DHX58 DHX9 DYNLL1 EED EIF2AK2 EIF3A EIF3D EIF3M EIF4E EIF4G1 ELOC FBXW11 FMR1 FYN G3BP1 GADD45GIP1 GNB1 HERC5 HEXIM1 HNRNPA1 HNRNPA2B1 IFI16 IFIT1 IFIT2 IFIT3 IPO5 IPO7 IQGAP1 KLC1 KPNA2 LYAR MATR3 MOV10 NCBP3 NFX1 NONO NOP53 NPM1 NXF1 OASL OGT PAIP1 POLR2E PRKDC PRKRA RAN RBBP6 RBM14 RBM15 RTRAF SF3B2 SFPQ SHFL SKP1 SND1 SRPK1 STAU1 SYNCRIP TFRC TMEM33 TRAM1 TRIM25 TRIM26 TRIM28 TRIM56 UPF1 VIM WRAP53 YTHDF2 YTHDF3 YWHAB YWHAE ZC3HAV1 ZCCHC3

Column: 41467_2022_35757_MOESM3_ESM.xlsx-Supplementary_Data_4-Unnamed_0; 41467_2022_35757_MOESM3_ESM.xlsx-Supplementary_Data_4-Unnamed_1
Caption: To identify cellular proteins that differentially interact with the WT ORF**1**  Supplementary Data 1 - 4
Genes (55): ADAR AFF1 AHNAK APOBEC3B ARHGEF2 BAZ1A CENPV CKAP2L CMSS1 DDX60 DDX60L DHX58 DNA2 EIF2AK2 EIF3D ELL2 FGL2 FSCN1 FYN HELZ2 HERC5 HNRNPM HPSE IFI16 IFIT1 IFIT2 IFIT3 IGF2BP3 JUP LGALS3BP MKI67 MOV10 NPM1 OASL PARP12 PATL1 PEG10 PLOD2 RBBP6 RRP8 RTCB S100P SART3 SLC3A2 SMARCA1 SSB TFAP2B TFRC TOP2A TRIM25 TRIM56 WTAP XRN1 ZC3HAV1 ZFP36L2
